Paper: PMC7806807
Source: Rummagene, which extracts columns of genes from supplementary tables. Genes are given as human symbols even where the study used another organism, and not in the table's order.

Column: 41598_2020_Article_80040.nxml--Gene
Caption: Table **4**  Mitochondrial variants associated with obesity in Qatari populationTPRNR1ND5ATP8ND1ND4LCYBND4ND6CO1RNR2ND2TS1ATP6THTC
Genes (10): MT-ND4L MT-ND6 MT-ND4 MT-ATP6 MT-ND5 TH MT-ND1 MT-ND2 NR4A2 MT-ATP8
